Paper: PMC8225634
Source: Rummagene, which extracts columns of genes from supplementary tables. Genes are given as human symbols even where the study used another organism, and not in the table's order.

Column: 41467_2021_24273_MOESM5_ESM.xls-Supplementary_Table_3-Unnamed_2
Caption: Bovidae genome were identified and analyzed. A total of 129 proteotypic peptides (Supplementary Data **3**)  Dataset 3
Genes (104): ITGA3, IDH3G, NFIC, ALDOA, COL1A1, PGK1, CTPS1, USP8, PAPOLA, ANXA5, TPT1, RSL1D1, HADH, POSTN, SNX27, PLIN2, COL1A2, KRT83, ERBB2, ANK3, APOA2, SLC4A7, KRT5, DMTN, COL2A1, LALBA, KLHL13, SLC5A9, RPL14, KLC2, COL3A1, UBE2V1, PDLIM7, GPR85, PGM2L1, BIN1, LTF, PIP4K2A, DNAJA1, PC, NSF, MAP4K5, PPIA, MAPK14, VDAC1, AFP, EIF3J, NUCLEOLIN, BTF3L4, EXOSC10, SDHA, ZCCHC17, USH2A, UBR4, CPSF7, GSN, ITGB1, IGF1, TF, THOC5, SMARCD1, STAT1, ATIC, SCN2A, KRT6A, RHEB, PCMT1, PFN1, HSPD1, BCKDHA, PRDX1, HSDL2, KMT2A, AMOTL1, ZSWIM8, CCT6A, PCDHGB2, UBA1, HSPB1, SART1, WASL, MYH1, TRAM1, SMTN, PLG, ATP5PF, HMBOX1, ANXA11, CCT6B, H2BC3, KPNB1, ECM2, TOR1AIP1, SAE1, SNX1, IST1, ALB, HBA1, STXBP2, YWHAQ, MFGE8, MYL9, SLC25A3, PATZ1

Column: 41467_2021_24273_MOESM3_ESM.xls-Supplementary_Table_1-Unnamed_3
Caption: were subsequently analyzed using LC–MS/MS-based label-free quantitative proteomics. At a false discovery rate of <**1**  Dataset 1
Genes (434): PSME3IP1, RLBP1, P3H2, CDK16, NOP14, INSM1, FFAR2, AGFG2, ZPR1, HASPIN, CWC27, GAPDH, DORIP1, HNRNPK, EZR, CLCNKB, CZIB, EIF1, ASZ1, NAA40, RBM5, HSPA13, EXOC6, MINDY1, ACSBG1, RPS4X, TRMT1L, EIF4H, KDM2B, SERPING1, PSENEN, NAXD, XDH, SRSF3, TIMP3, NPC2, UTP14C, MAPK1, SRPRA, SERPINA3, ATP6V1G1, RAB5B, MAPK9, SERPINB2, TPT1, TDP2, H2BC12, PI4KA, CFD, DRC7, SELENOF, NPBWR1, MED7, DYSF, TRAFD1, TRMT10C, KDM4A, NGF, CIP2A, ST6GAL1, SLC71A2, FCGR1A, CRAMP1, INO80B, TBC1D31, F11R, FAM234A, MOB1A, SULT1A1, NOP56, ESRP2, PLIN2, AKT1, SNUPN, MTFR2, ORC1, PTGR2, ACTC1, LLPH, TMED10, HNRNPF, UBE3D, ZSCAN12, DUS2, UBA3, SLC1A5, CDK20, KCNJ3, TMSB4X, GNS, ADGRD1, SEPTIN7, PLPBP, RNASE1, BZW2, BLOC1S6, S1PR5, SEPTIN11, JCHAIN, PRKCB, NACC2, MED17, SCP2, HNRNPH1, HNRNPM, ANO1, PROCR, EPCAM, ZC2HC1C, DNAJC2, PRIM2, NAPRT, AIFM1, SFSWAP, ANXA7, MAPK8, MRPS25, PYCR3, RHOA, COL6A6, RPSA, PAN2, DAP3, ERI3, SPCS3, KRT33A, HSP90AA1, MBOAT2, MTFR1L, BLVRA, PREX2, ARL15, CIAO1, MBL2, TROAP, HNRNPUL2, NAA15, BHLHE40, BST2, MYOF, SERPINB1, C1orf198, AKR1C1, LUC7L3, SERPINF1, MED1, SLC25A24, TWF1, JDP2, MIGA2, MYO1C, ECHDC1, AJUBA, CDK13, SLC25A6, HAUS7, SNX18, MYBL2, MAGEB10, MAN2B1, ANGPTL4, PCDHB6, ESRP1, ADGRF1, YBX3, GREM1, TCF7L2, ERI1, URGCP, BICRAL, CDK18, PTCD3, CFAP45, B4GALT1, SGSM3, MTARC2, WDR91, NELFE, SLC16A14, LVRN, SERPINF2, WLS, ADGRL1, CXCL12, THBS1, SLC8A1, ELAPOR2, CSRNP3, DDX4, KBTBD12, LGALSL, GSTM4, ADCY1, CD300LG, PPARD, RAB4A, CD274, FCGR2C, MYL3, SLC6A13, SARNP, LGSN, ZBTB18, ETAA1, ATF6B, NDUFA13, MSTN, ATP5F1B, GJC2, MAGED4, PRELID1, ADGRB1, MICAL2, SPRR1B, NQO1, VCAN, NOP58, SMAP2, RAB2A, PTGR1, GOLGA7B, C11orf16, LGALS8, SUMO3, GPN3, PDCD5, BCAM, PRKCSH, CENPI, RIPOR2, DICER1, C8orf33, ATP5MC3, HSPA9, GCSAM, TPRG1L, CTSA, SRSF4, PCBP1, VAMP8, RNASE3, PTP4A3, GPAT4, PI4KB, ACSL1, C19orf53, SRSF7, CPTP, JMJD6, SMC4, RNF216, SRSF5, C8orf74, HNRNPAB, GGCT, SHISA5, FGFBP1, SCN2A, TCAF1, ASAP1, TMEM178A, JADE1, AZGP1, SHFL, CALM2, SKP1, SLC22A25, FAM120A, PLD6, PLOD1, TICAM1, INTS6L, GPX4, BRCC3, CAPNS1, CCP110, PCED1B, AIFM2, EMC3, ALDH1A1, RTEL1, ERP44, NSA2, CFAP36, ATP5F1A, IFTAP, ZSCAN16, E2F8, RIDA, DSTYK, MPC2, CYP51A1, MUC5AC, NAA35, GALNT17, EIPR1, AGGF1, MTCL1, SOWAHD, FKBP1B, VPS35L, SPAST, ORC2, UBTF, PCNX3, KIF5A, CRYBG2, ZNF654, NDUFA6, MICAL3, CLPB, COA3, HNRNPUL1, TMEM131L, SLC27A1, NLN, PRDX6, H2BC15, BAG6, SLC75A1, CNIH4, DNMT1, SPPL2C, KRT10, GLI1, HTRA1, AGT, ELOA, EIF3H, SARAF, BKGD, ELOB, PTPA, CFB, TPP2, CLIC4, SSC4D, HNRNPH3, FAM114A1, SPMIP6, TRIP12, DHRS9, ALDH3A1, CEP41, PNMA8A, H2AC7, CHMP1A, GATD3, EXD2, PSMB8, KMT2E, CLMP, AHCYL2, TXNDC17, SHISAL2B, FHIP1B, EVA1B, ATP2B4, MROH1, HARS2, ORC4, EEF2, ROCK2, MAPK3, UBXN4, SHPK, CFH, HNRNPA2B1, HNRNPH2, HSP90AB1, ORC3, MOB3A, MTRR, SULT1B1, MYCL, NAA50, CYTH2, MOB1B, NXPE3, ACSM1, UBE2V2, FBXL2, TYRP1, ATP5MK, TMEM171, EFCC1, HSPD1, MGAT1, POM121, LPA, CTSL, MVB12A, BDH2, PPP6R3, PGLYRP1, FN1, CWC25, KHDC4, RACK1, MICU1, TNS1, KLHL41, EVC2, KIF20B, IKBIP, RCVRN, ALYREF, GJC1, ASL, MSRB1, ABCA1, KAT8, TMBIM4, MPZL1, GGT5, LRRC14, ARHGAP35, CERS3, TMBIM1, SLC25A53, PLIN3, UTP3, CATSPERT, PDIA3, FKBP3, TUBB, SH3RF3, UBXN6, FURIN, KRIT1, ARHGEF26, PHB2, FAN1, CHMP1B
